Paper: PMC7131892 (part 51 of 222)
Gene lists read by software from the paper's tables and supplementary files (Rummagene). Names were converted to human gene symbols, whatever the organism studied; row order is not kept.

Column: NIHMS1554664-supplement-Sup_DataSet_5.xlsx-GO_ALS-Unnamed_81
Caption: top of the list by performing an incremental enrichment analysis (Methods, see Supplementary Data 4–**5**)  Supplementary Data 5 Gene ontologies of brain disorder risk genes based on cMAGMA
Genes (65): ATXN2, BCL10, CAMK2N1, CAV3, CD2, CD93, CHD7, CIB1, DNAH17, EFEMP2, FBXO40, FHIT, FMN1, FMN2, GINS2, GIPC1, HDAC1, HMGB2, HOXB2, IL20RB, INHBB, KAT8, KCNQ3, KIF23, KRAS, MELTF, MIB2, MYPN, NDUFB1, NKX6-3, NODAL, NRG1, NUDC, OGDHL, OR8G5, PARK7, PDGFD, PDGFRB, PIWIL1, PLAA, PML, PPAT, PTPRZ1, RAB3GAP1, RIGI, RTN4, SALL3, SATB2, SCN8A, SEMA4F, SERAC1, SESN2, SH3GL2, SLC34A2, SMURF1, SNF8, TARS2, THY1, TP53INP1, TRPS1, UCP2, WBP2, WDR4, WDTC1, YWHAH

Column: NIHMS1554664-supplement-Sup_DataSet_5.xlsx-GO_ALS-Unnamed_82
Caption: top of the list by performing an incremental enrichment analysis (Methods, see Supplementary Data 4–**5**)  Supplementary Data 5 Gene ontologies of brain disorder risk genes based on cMAGMA
Genes (64): A2M, ACTR1A, ADAR, ADH5, AGT, ARRB1, ATP6V0D1, AUTS2, CALM2, CHD1L, CHMP4C, CNNM4, CNPY2, COL6A5, CREB1, CYP1A1, DDIT3, DLX2, DRC1, DUSP8, ENPP6, FGD5, FOXA1, FOXC2, FXN, GNAI2, GRIN3B, HNF1A, HNRNPK, HOXB3, ICAM1, ITGB1BP1, ITGB3, ITPRID2, JUN, KCND2, MED30, MMP19, MSX1, MYO5A, NDUFA5, OIP5, OR13A1, PAX5, PCNA, PEX6, PRKACB, PRKCE, PRSS12, RAP1B, RGS2, RRAGA, SEC23IP, SELENOS, SKOR2, SOX9, SRC, SUFU, TOPORS, TPRKB, TUBB4B, UBR5, UQCR10, WASL

Column: NIHMS1554664-supplement-Sup_DataSet_5.xlsx-GO_ALS-Unnamed_83
Caption: top of the list by performing an incremental enrichment analysis (Methods, see Supplementary Data 4–**5**)  Supplementary Data 5 Gene ontologies of brain disorder risk genes based on cMAGMA
Genes (62): ABTB2, ACTA1, AKR1B10, ARIH1, BMP10, CBFA2T3, CCL20, CDKN1A, COL21A1, CSF3, CXCR2, DCUN1D5, DHX30, DPEP2, ETAA1, FOXD1, GBF1, GOLGA3, GRIK2, HELB, HES5, ICMT, ITGB3, JAGN1, KIF11, KIF19, LRRC26, MARCHF5, MYB, NBN, NDUFA12, NKX2-8, NOG, NR0B2, NR2F2, PARVA, PEX13, PODN, PROP1, PTPRB, RBM15, RERG, RGS4, RNF207, SCNN1D, SERPINE2, SLC27A1, SNX19, SOX2, STAT6, SUN3, TGFB1, TGFB3, THEM4, TIMP4, TMEM106B, TMOD3, TP53, TRAK2, TRMT10A, TXNRD1, VPS11

Column: NIHMS1554664-supplement-Sup_DataSet_5.xlsx-GO_ALS-Unnamed_84
Caption: top of the list by performing an incremental enrichment analysis (Methods, see Supplementary Data 4–**5**)  Supplementary Data 5 Gene ontologies of brain disorder risk genes based on cMAGMA
Genes (60): ADH4, AMBN, APOA2, CA4, CCDC136, CCDC47, CKB, DCTN6, DISC1, DNAJB2, DNAJC27, EIF2B2, EPHA4, FARS2, GDF9, GLI3, GREM2, HP1BP3, IGHMBP2, INKA1, ITGA6, ITGAV, KCNQ5, KEL, LIN28A, LRTM1, MED4, MMP24, NDUFA10, NDUFA6, PARVG, PDE9A, PKD1L1, PTEN, RAB1A, RARA, RBM47, RNF181, RPL22, RPTOR, RTN4RL2, S100A10, SEC16B, SLC9C2, SLIT2, SMAD2, SMAD9, SOX4, SRSF1, STAT6, SUN1, SVIL, TBX1, TEF, TNFAIP3, TNPO2, TOP1, TRIM37, VPS28, WWP2

Column: NIHMS1554664-supplement-Sup_DataSet_5.xlsx-GO_ALS-Unnamed_85
Caption: top of the list by performing an incremental enrichment analysis (Methods, see Supplementary Data 4–**5**)  Supplementary Data 5 Gene ontologies of brain disorder risk genes based on cMAGMA
Genes (59): AHSG, AKR1C4, AKT1, ARHGEF2, ARRB1, ATP1A1, BLZF1, CCAR2, CCN3, CD200, CD68, CITED2, CLU, COL18A1, CSF1R, CX3CR1, DCLRE1A, DSCAML1, DTX3L, EGFR, ELP6, FBH1, FGD4, FLRT1, GCG, GPER1, HEXIM1, HLX, ITGA5, ITGB3, KANK1, KCNIP4, LOXHD1, LY6D, MAP1LC3C, MED13, MTERF1, NACA, NDUFA13, NDUFA2, NR0B2, OLIG2, PIK3R2, PPP2CB, PRICKLE1, RAF1, RARS2, RELA, ROBO2, RPL23, SEC31A, SERP1, STAT3, SYNGR2, TGFBI, TMEM129, TRIM46, UBE2B, UBE2V1

Column: NIHMS1554664-supplement-Sup_DataSet_5.xlsx-GO_ALS-Unnamed_86
Caption: top of the list by performing an incremental enrichment analysis (Methods, see Supplementary Data 4–**5**)  Supplementary Data 5 Gene ontologies of brain disorder risk genes based on cMAGMA
Genes (57): ADCY5, ARID2, ARRDC4, BMP2, C5AR1, CARM1, CCR2, CCR3, CENPE, CHMP4C, DGKQ, DHX34, DLG4, EGR1, EMILIN3, EZR, FN1, GAS2L3, GLI3, GSX2, GTF2B, GTF3C5, HJV, IGF2BP1, IL10, ILK, ITGB1BP1, KCNMB2, KIF13B, LOXL1, LPO, MCM4, MRPL23, NFKB1, NKX6-1, NOXA1, NTRK2, ONECUT1, PAEP, POT1, PPARG, PSKH1, REEP3, RGS14, RGS2, RNF139, RPS25, SAMTOR, SCIMP, SDHD, SERPINF1, SH3GL2, SLC44A2, SLC9B1, SPRY4, TCHP, TMEM33

Column: NIHMS1554664-supplement-Sup_DataSet_5.xlsx-GO_ALS-Unnamed_87
Caption: top of the list by performing an incremental enrichment analysis (Methods, see Supplementary Data 4–**5**)  Supplementary Data 5 Gene ontologies of brain disorder risk genes based on cMAGMA
Genes (56): ACVRL1, APBB2, APOE, CDKN2A, CLCN3, COXFA4, CTDSP1, CTNND2, CXCR4, DFFA, DHFR, DHX9, DOT1L, DUSP1, ERRFI1, FANCI, FPGS, GFRA2, GPX4, GREM2, HAT1, HBA1, HGSNAT, JUNB, LRP1, MEN1, MUC6, MYH8, NCLN, NET1, NF1, NOG, NOLC1, NOS1AP, PAK1, PDPN, PELI3, PIERCE1, PIK3CA, PRKAR1B, PTPN20, RAB3GAP2, RAN, RBPJ, RGS4, SEC24B, SEC61B, SIGLEC9, SLC9B2, TACC2, TBC1D2, TLNRD1, TRPT1, UNC5B, VIRMA, WFS1

Column: NIHMS1554664-supplement-Sup_DataSet_5.xlsx-GO_ALS-Unnamed_88
Caption: top of the list by performing an incremental enrichment analysis (Methods, see Supplementary Data 4–**5**)  Supplementary Data 5 Gene ontologies of brain disorder risk genes based on cMAGMA
Genes (54): ADCY6, ADORA1, AMPD3, AURKC, AXL, BAAT, CAMTA1, CNOT9, COL4A1, COL5A1, DDX56, DUSP4, EGR2, ESR2, GBP1, GPX3, HCN1, HMGB1, HSP90AB1, ID1, INCA1, ING2, ITGB1BP1, KCNU1, LANCL2, LDHA, LRRC4C, METTL2B, MIS18BP1, MSL2, MYO1F, NEK8, NOXO1, NSG2, PARP11, PFKFB2, PITX2, PPARGC1A, PPP3CB, PRKCB, QTRT2, RAB3B, RAP1A, RB1, RPS2, RRAGA, SNAI1, SOX1, SUFU, TAPBPL, TEX101, UBQLN4, UGT1A1, VCP

Column: NIHMS1554664-supplement-Sup_DataSet_5.xlsx-GO_ALS-Unnamed_89
Caption: top of the list by performing an incremental enrichment analysis (Methods, see Supplementary Data 4–**5**)  Supplementary Data 5 Gene ontologies of brain disorder risk genes based on cMAGMA
Genes (55): ABL2, ACKR1, ADGRE3, ARRB2, ATP6V0D1, BMP4, BNIP3, BRIP1, CASC3, CCNB1, CDKN2C, CDX2, CLASP2, CNTF, CTDSPL, DSP, DYNLL2, EFNA1, FOXH1, GINS2, GRIN2C, GTF3C6, HAPLN4, HNF1A, IL1B, KCND3, KIF2B, LAMA5, LGI1, LYPLA1, MBIP, NDEL1, NHLH1, NIPBL, NOG, NPNT, NXN, OGDHL, PIN1, PML, PPP2R1A, PTPN1, QNG1, RAB29, RAG2, RWDD1, SLAMF1, SLCO2B1, STX2, TARDBP, TGFB1I1, UGT1A1, VAMP2, WBP2, WNK2

Column: NIHMS1554664-supplement-Sup_DataSet_5.xlsx-GO_ALS-Unnamed_90
Caption: top of the list by performing an incremental enrichment analysis (Methods, see Supplementary Data 4–**5**)  Supplementary Data 5 Gene ontologies of brain disorder risk genes based on cMAGMA
Genes (52): AP1G1, BMP2, BNIP3, CD52, CDK20, CEBPB, CHMP1A, CLTC, COL27A1, DDX60, DIAPH1, DLC1, FEM1A, FFAR2, FOXO3, GBP1, HBB, HIP1, KDM4C, KPNB1, LDHA, LGALS3, LRG1, MAPK8IP1, MAPKAPK2, MDFI, NCOR1, NEUROD4, NLRP3, PAWR, PEX16, PLK2, PNPT1, PRDX2, PTCH1, RAB11FIP5, RAB5B, SCN3B, SDHD, SH3GLB1, SSTR4, TAGLN3, TLX3, TMEM170A, TP53, TRAF6, TRIM16, TRMT10B, TRMT44, VANGL2, WNT3, ZNF675

Column: NIHMS1554664-supplement-Sup_DataSet_5.xlsx-GO_ALS-Unnamed_91
Caption: top of the list by performing an incremental enrichment analysis (Methods, see Supplementary Data 4–**5**)  Supplementary Data 5 Gene ontologies of brain disorder risk genes based on cMAGMA
Genes (51): AIDA, AKT1, ANAPC2, ATP1B2, BBS5, BCAS3, CACNG2, CCN2, CD14, CDHR5, CDKN2C, CNTNAP1, DAPL1, DNA2, EGFR, GC, GHRL, GLUL, GPER1, HNRNPD, HPCA, INHBC, INKA2, IRF3, ITGB1BP1, ITGB3, LGALS3, LRP1, MFAP5, MKKS, MYO1D, NDUFS3, NETO1, NQO1, NT5E, NUP88, OSBPL1A, PDGFD, PLK1, PRKCI, RPUSD3, RPUSD4, RTBDN, SETX, SMAD4, SNX3, SRF, TBX20, TOP2A, TSHB, ZBTB35

Column: NIHMS1554664-supplement-Sup_DataSet_5.xlsx-GO_ALS-Unnamed_92
Caption: top of the list by performing an incremental enrichment analysis (Methods, see Supplementary Data 4–**5**)  Supplementary Data 5 Gene ontologies of brain disorder risk genes based on cMAGMA
Genes (50): ADAM15, ADCYAP1, ADORA1, ADORA2A, AFG1L, BCL10, BCL11A, CATSPER2, CDK5R1, CERT1, CHD1L, CLOCK, COL15A1, COL1A2, DRGX, FGF23, FLOT2, IFT54, IHH, JCAD, KIF2C, MADCAM1, MEPCE, METTL3, NCK1, NSMCE4A, OTOR, PDX1, PKN1, PRKCE, PYCR1, QRSL1, RELA, RND2, RNF152, RPL21, SERPINF1, SMAD2, SMARCAL1, SNCA, SOX4, SPRED2, SULT1A3, SUN5, SYCE1, TRA2B, VEGFA, VPS39, WDR4, YWHAE

Column: NIHMS1554664-supplement-Sup_DataSet_5.xlsx-GO_ALS-Unnamed_93
Caption: top of the list by performing an incremental enrichment analysis (Methods, see Supplementary Data 4–**5**)  Supplementary Data 5 Gene ontologies of brain disorder risk genes based on cMAGMA
Genes (50): ARF1, ARIH2, BMP4, CAMK2N1, CDKN2B, COL6A6, CYP1A1, EAF2, EFNA5, EFNB3, ENAM, ERBIN, FLOT2, GATA4, GCM2, GDF5, GOLPH3, H3-3B, IPO7, ITGB1BP1, KCNA2, KCNC2, MAD2L1, MED4, MYO10, NDUFA7, NDUFB5, NOTO, NR0B2, NSMF, NXNL1, PARP1, PIF1, POLR3K, PRNP, RANBP1, RPL5, SCNN1G, SF1, SNAP25, SPIDR, SPOPL, STAT5B, SUPT6H, TGFBR2, TNKS2, TNN, TRUB1, UBE2O, UBXN6

Column: NIHMS1554664-supplement-Sup_DataSet_5.xlsx-GO_ALS-Unnamed_94
Caption: top of the list by performing an incremental enrichment analysis (Methods, see Supplementary Data 4–**5**)  Supplementary Data 5 Gene ontologies of brain disorder risk genes based on cMAGMA
Genes (47): ALDOB, CASP7, CDKN2A, CRKL, CTSV, DAP, DHX38, DSC1, DUSP1, DYNC1LI1, GATA6, HSF1, IGHMBP2, IL1B, IQGAP2, KRAS, LRRTM1, MATN2, MYH10, MYRF, NDEL1, NEGR1, NUP155, OPTN, PARS2, PHOX2B, PITX2, PLA2G4F, PRCP, PTEN, RAX2, REEP4, RILP, RNF186, RPUSD2, SKP2, SLC17A8, SLC3A2, SLIT2, SMC3, SOX11, TENT2, THRA, TMEM33, TNFRSF8, UBA3, WEE2

Column: NIHMS1554664-supplement-Sup_DataSet_5.xlsx-GO_ALS-Unnamed_95
Caption: top of the list by performing an incremental enrichment analysis (Methods, see Supplementary Data 4–**5**)  Supplementary Data 5 Gene ontologies of brain disorder risk genes based on cMAGMA
Genes (47): ACSL3, ADGRB1, ARRB1, AXL, BAG5, BCAN, BMP8A, CAPRIN2, CBX1, CCDC40, CD36, CDKN2A, CEBPA, CSNK1A1, DDX25, DUSP19, EIF4A3, FOXC2, HAND1, HAND2, HOOK3, KIRREL2, KLHL3, LRRK2, MARCHF1, NACC2, NASP, NDUFAF1, PAEP, POR, POSTN, PRKCB, PRSS27, RELA, RPP14, SCN11A, SFRP2, SOX9, TACR3, TBC1D10A, TEK, TRMT61A, UCN2, VHL, YAP1, ZNF354A, ZNRF2

Column: NIHMS1554664-supplement-Sup_DataSet_5.xlsx-GO_ALS-Unnamed_96
Caption: top of the list by performing an incremental enrichment analysis (Methods, see Supplementary Data 4–**5**)  Supplementary Data 5 Gene ontologies of brain disorder risk genes based on cMAGMA
Genes (47): ALKBH3, ATIC, BNIP1, CCNB1, CCS, CD63, CDK1, CDKN2A, CITED2, CNOT12, CTNNB1, DAAM2, DCAF1, ELP6, FCGR1A, FLRT1, GDF3, GLIPR1L1, HAPLN2, HDAC2, HOXD3, HTATIP2, INSR, LHCGR, LRIT3, LRP1, LYN, MBOAT7, MICALL1, NAPG, NOAZFP, PCSK9, PTPN22, RNF41, RPL32, RPS3, SCNN1B, SLC11A2, SLC37A4, SMAD3, SNRNP200, SOX11, SPRED1, SSR1, STAT3, TNFSF11, WNT5A

Column: NIHMS1554664-supplement-Sup_DataSet_5.xlsx-GO_ALS-Unnamed_97
Caption: top of the list by performing an incremental enrichment analysis (Methods, see Supplementary Data 4–**5**)  Supplementary Data 5 Gene ontologies of brain disorder risk genes based on cMAGMA
Genes (46): ADRB2, AIMP1, ATG14, ATM, BBS2, BNIP3, CDC73, CFL1, CRH, CUX2, DCUN1D2, DDIT4, DQX1, DUSP4, EGFR, ERN2, FOXA1, FSHR, GAR1, GOLGA2, HES5, IL18R1, JUN, KIRREL1, LRTM2, MED1, NKX2-2, OLA1, PACSIN2, PDCD10, POSTN, PTPRJ, RB1, SEC24D, SLC20A2, SRD5A1, TBXT, THBS1, TMBIM1, TNFRSF10C, TRUB2, VTCN1, WNT10B, ZNF277, ZNRF3, ZPR1

Column: NIHMS1554664-supplement-Sup_DataSet_5.xlsx-GO_ALS-Unnamed_98
Caption: top of the list by performing an incremental enrichment analysis (Methods, see Supplementary Data 4–**5**)  Supplementary Data 5 Gene ontologies of brain disorder risk genes based on cMAGMA
Genes (46): ADAM17, ADRA1A, AP1S3, BMP2, BMPR2, C12orf57, CCNH, CKAP4, COL3A1, COL4A2, CSPG4, CSRNP3, DDX46, EGFR, FBH1, FBXO25, FBXO4, GREM1, IL18RAP, KHK, MAPT, METTL21C, METTL2B, MYH9, NCAPG, NKX2-2, NUP98, PAK1, PAWR, PCSK9, PIN1, PLSCR4, PRR5L, RACK1, RGMB, RPL23, STAT3, STX8, TBX20, TCF7L2, TMEM43, TRPM4, UBOX5, UQCRC2, URM1, YWHAG

Column: NIHMS1554664-supplement-Sup_DataSet_5.xlsx-GO_ALS-Unnamed_99
Caption: top of the list by performing an incremental enrichment analysis (Methods, see Supplementary Data 4–**5**)  Supplementary Data 5 Gene ontologies of brain disorder risk genes based on cMAGMA
Genes (46): ADAMTS1, ADAMTS8, ADD3, ADORA2A, ALX1, ANXA1, ATG4C, CHMP6, CNTNAP2, COL5A1, DSG1, DUS2, EI24, G3BP1, GDNF, GORASP1, GPHA2, GPRC5B, HCRTR1, ID1, KMT5B, LEFTY1, LPL, MAGOHB, MDM2, MMP24, NDUFB10, NOTCH1, NQO1, PDGFD, PPP3CA, PRKN, PYGO1, QNG1, RAC1, RANGAP1, SAR1B, SHH, SKOR1, SLC23A1, SSTR1, STAT3, SUMO1, TRIP12, UST, ZNF580

Column: NIHMS1554664-supplement-Sup_DataSet_5.xlsx-GO_ALS-Unnamed_100
Caption: top of the list by performing an incremental enrichment analysis (Methods, see Supplementary Data 4–**5**)  Supplementary Data 5 Gene ontologies of brain disorder risk genes based on cMAGMA
Genes (46): ADORA2A, AGFG1, AHSA1, ALDOA, AQP1, ARID5B, AXIN2, CCT7, CNOT8, DHX9, DUSP16, ESR2, FOXD1, GAK, GJA1, GLUL, IGF2, KIF5B, LAMC1, LCMT2, LRRC4, LY6H, MYO1D, NCOR1, NHLRC1, NTRK1, NUP98, OMG, P2RY6, PARK7, PDX1, PTH, PYCR1, RAB3C, RAB3IP, RAMP3, RARA, SH3RF2, SHPRH, SOX14, SOX17, SOX2, SRF, STAM2, TLR2, TRMT10B

Column: NIHMS1554664-supplement-Sup_DataSet_5.xlsx-GO_ALS-Unnamed_101
Caption: top of the list by performing an incremental enrichment analysis (Methods, see Supplementary Data 4–**5**)  Supplementary Data 5 Gene ontologies of brain disorder risk genes based on cMAGMA
Genes (44): ABHD2, ADCYAP1, BRIP1, CCN3, CDKN2D, CHSY1, CTNND1, DHX9, DPCD, DUS2, EIF5, GINS4, GLIPR2, IFNG, ING1, KCNA2, KLF11, KLHL1, KLHL40, LIF, LSM11, MACF1, MDM2, MR1, MRPL1, NDN, NR4A2, POLG, PRCP, PRKCE, PTGES3, PTK2, RNF6, RPUSD4, SPACA4, SPTBN1, TRAK1, TRIM62, TXNRD2, UBXN2A, UGT1A1, UNC5A, UPF2, VHLL

Column: NIHMS1554664-supplement-Sup_DataSet_5.xlsx-GO_ALS-Unnamed_102
Caption: top of the list by performing an incremental enrichment analysis (Methods, see Supplementary Data 4–**5**)  Supplementary Data 5 Gene ontologies of brain disorder risk genes based on cMAGMA
Genes (41): ADAM10, AP3M1, ARHGAP45, ARHGEF2, BCL2, BMP4, CD8A, CDC25C, CDK5R2, CDKN1C, CEBPB, CHI3L1, COG3, CPEB1, DHX37, DIXDC1, GPC5, HSF1, IL10, LDLR, LEMD3, MESP1, METTL15, MIB2, MMP13, NETO2, NKX2-5, NOP56, NUP107, PAXIP1, PFKL, QDPR, RPL24, RTN4, SMC2, TGFB1I1, TRIP12, TRUB1, WDR81, WNT3A, YWHAH

Column: NIHMS1554664-supplement-Sup_DataSet_5.xlsx-GO_ALS-Unnamed_103
Caption: top of the list by performing an incremental enrichment analysis (Methods, see Supplementary Data 4–**5**)  Supplementary Data 5 Gene ontologies of brain disorder risk genes based on cMAGMA
Genes (42): AFDN, ANP32B, APOE, ARRB2, BANF1, CHMP3, CNOT11, COL6A2, CPSF6, DDX4, DNAJC13, EIF2AK4, FLCN, GREM1, GRID2IP, HHEX, KIF5A, LOXL2, LYNX1, MAD2L2, MAPRE1, MCM3, MMS19, NDNF, PDE3A, PLXNA1, PRKN, RAMAC, RHOH, RNF111, RPL36, RPS7, SDHC, SLC9C1, SOX9, SPATA13, STXBP1, THBS1, TOPORS, TRMT61A, TWF1, WT1

Column: NIHMS1554664-supplement-Sup_DataSet_5.xlsx-GO_ALS-Unnamed_104
Caption: top of the list by performing an incremental enrichment analysis (Methods, see Supplementary Data 4–**5**)  Supplementary Data 5 Gene ontologies of brain disorder risk genes based on cMAGMA
Genes (44): ANXA7, ARNT, ATG4D, BTG2, CARM1, CDA, CHMP4B, COMMD1, CTDNEP1, DAB1, DNAAF1, DPM2, DST, DUS1L, ELFN1, EMILIN1, GAS1, GFAP, HBA2, HEXIM2, HGS, ID3, IL1B, IL33, KLK8, MARS1, MLLT1, NUSAP1, PINK1, PPARGC1B, RELA, RFX6, RNF8, ROBO2, RTN4, SEC13, SLC2A5, SMAD3, SMARCA5, SRSF9, STK25, USP19, WNT2B, WWP2

Column: NIHMS1554664-supplement-Sup_DataSet_5.xlsx-GO_ALS-Unnamed_105
Caption: top of the list by performing an incremental enrichment analysis (Methods, see Supplementary Data 4–**5**)  Supplementary Data 5 Gene ontologies of brain disorder risk genes based on cMAGMA
Genes (43): ANKFY1, CCAR2, CD1D, CEP85, CHD1, CHMP6, CLIP1, CTDSPL2, DERL1, DNAAF19, ETS2, FBXO45, FN1, GLRX, GORASP2, GPC6, ITGAV, KNL1, LDLR, LRRK2, MAFF, MAPK14, MDM4, MED1, MMRN1, MPC2, MYD88, NF2, PKIG, PKLR, PLEKHH2, PPARG, PRMT2, PUSL1, RXRG, SMARCC1, SOX5, TNFSF4, TTK, URM1, VAPA, WNT3A, ZER1

Column: NIHMS1554664-supplement-Sup_DataSet_5.xlsx-GO_ALS-Unnamed_106
Caption: top of the list by performing an incremental enrichment analysis (Methods, see Supplementary Data 4–**5**)  Supplementary Data 5 Gene ontologies of brain disorder risk genes based on cMAGMA
Genes (43): ADIPOR1, ANKLE2, APTX, BMP2, C2CD3, CD1A, CDK4, CDK5R1, CENPO, COL2A1, DUS2, ELP5, ENAH, GMFG, GSTK1, GUK1, ILDR2, IZUMO1R, JUP, KIF20B, LAMP1, MAP2K1, MAPT, MATN2, MOV10, NODAL, NR1I3, PBX1, PRKCSH, PRMT2, PROX1, RAB3GAP1, RAD50, RELA, RFTN1, SCN4B, SMURF1, SRSF3, STK24, STK25, VAMP1, VPS28, ZNF385A

Column: NIHMS1554664-supplement-Sup_DataSet_5.xlsx-GO_ALS-Unnamed_107
Caption: top of the list by performing an incremental enrichment analysis (Methods, see Supplementary Data 4–**5**)  Supplementary Data 5 Gene ontologies of brain disorder risk genes based on cMAGMA
Genes (43): AK4, ANO6, APOE, BACH2, CCR7, CD1C, CLN3, CNMD, CTNNB1, CXCL10, DNA2, ENSA, FMN2, GLIPR1, HMGN3, JAK1, LRRC4B, LUM, MYBL1, NPEPPS, OLFM4, OLIG3, OPCML, PJA2, PLEKHM2, POP5, PPP2CA, RORC, RPL26, RPL27, SCGB3A1, SMARCC1, SNCA, SPRY4, TDRD9, TLR6, TRAK2, TRMT112, TRPC4, TXNRD3, USP3, WDR73, ZYG11B

Column: NIHMS1554664-supplement-Sup_DataSet_5.xlsx-GO_ALS-Unnamed_108
Caption: top of the list by performing an incremental enrichment analysis (Methods, see Supplementary Data 4–**5**)  Supplementary Data 5 Gene ontologies of brain disorder risk genes based on cMAGMA
Genes (43): ACTN4, ADAMTS7, ADH5, ANGEL2, ATP1B1, CD1B, DRAXIN, EFNA5, EPHA4, EXOC4, EXOC8, GATA2, HSPA9, KERA, KRAS, LCMT2, LRRK2, MACROH2A1, MITF, MYO6, NDUFS6, NPPC, ODAD2, PEF1, PKLR, REN, RRAS, SENP2, SLC15A4, SLC9A4, SMARCAL1, SUPV3L1, TNFAIP3, TRIM71, TRMT10C, TSSK6, UBFD1, UCP2, VPS25, WHAMM, WNT4, WRAP53, YWHAG

Column: NIHMS1554664-supplement-Sup_DataSet_5.xlsx-GO_ALS-Unnamed_109
Caption: top of the list by performing an incremental enrichment analysis (Methods, see Supplementary Data 4–**5**)  Supplementary Data 5 Gene ontologies of brain disorder risk genes based on cMAGMA
Genes (42): ARL13B, CAPS2, CCN3, CD1E, CIDEA, CNOT9, CSNK1A1, CTU2, DOCK7, DUS1L, EHD4, EIF2B5, EIF4A2, FBLN5, FOXC2, FRZB, GFAP, GPR84, HSPD1, INAVA, INPP5K, LITAF, MAP2K2, NIPSNAP2, NTRK1, PIK3R4, PPP1R1B, RAB11B, RAB29, SGK1, SOCS6, SYCP3, TERT, TMCO6, TNP2, TP53, TRIM59, TRPV1, TSPAN2, UCN, WASF2, ZNF609

Column: NIHMS1554664-supplement-Sup_DataSet_5.xlsx-GO_ALS-Unnamed_110
Caption: top of the list by performing an incremental enrichment analysis (Methods, see Supplementary Data 4–**5**)  Supplementary Data 5 Gene ontologies of brain disorder risk genes based on cMAGMA
Genes (43): BAHD1, BLZF1, CEBPA, CEP131, DACT1, DDX19B, DYNC1I1, ELP5, EPHA5, GP1BA, HNRNPA0, IGF2R, INPP5K, KAT2B, MED30, MSX1, MYCN, NDN, NDUFB9, NR1I2, NRP2, NSUN3, NUP155, PCSK6, PEDS1, PIN1, PIP, PITPNB, PKIA, RAP1GAP2, RCHY1, REEP2, RHOF, SLC9A9, SNCA, SOSTDC1, SRC, SULF1, TGFA, TJP1, TRIM32, TXNRD1, UMODL1

Column: NIHMS1554664-supplement-Sup_DataSet_5.xlsx-GO_ALS-Unnamed_111
Caption: top of the list by performing an incremental enrichment analysis (Methods, see Supplementary Data 4–**5**)  Supplementary Data 5 Gene ontologies of brain disorder risk genes based on cMAGMA
Genes (42): ANK2, BCL6, BMP10, CAV3, CDAN1, CENPA, CLDN1, CMTR2, CREB1, CRH, DCAF13, DNAI2, DPP4, E2F7, EIF3E, FCER1G, GFOD2, HARS1, IL6ST, IQGAP1, MEN1, MMP13, MXI1, PLA2G5, PMAIP1, RECQL4, RTN4RL2, SENP2, SLC25A25, SLC2A4, SMURF1, SNAP25, SOCS5, SOX1, SPTBN4, SYT4, TMED5, UBE2V1, UCN2, WBP2NL, WDR6, ZNF277

Column: NIHMS1554664-supplement-Sup_DataSet_5.xlsx-GO_ALS-Unnamed_112
Caption: top of the list by performing an incremental enrichment analysis (Methods, see Supplementary Data 4–**5**)  Supplementary Data 5 Gene ontologies of brain disorder risk genes based on cMAGMA
Genes (41): ACE, ALDOA, BRD7, CCN4, CCNB1, CCT6A, CDK5R2, CFAP53, COL6A1, EIF4A1, ERBB2, FGF2, FMNL3, GAS6, H1-7, IHH, KDR, KPNA1, LYPD6, MAD2L1, MYO1C, NOP10, NSD1, ORC2, P2RX4, PIF1, POSTN, RAB12, SELENOT, SFRP5, SGK1, SKP2, SLC8A1, SOCS3, SPACA3, SYBU, TRIM46, TSEN34, VAMP4, YOD1, YWHAQ

Column: NIHMS1554664-supplement-Sup_DataSet_5.xlsx-GO_ALS-Unnamed_113
Caption: top of the list by performing an incremental enrichment analysis (Methods, see Supplementary Data 4–**5**)  Supplementary Data 5 Gene ontologies of brain disorder risk genes based on cMAGMA
Genes (40): ABITRAM, ADGRB1, ANAPC10, AP2M1, APBB2, BCDIN3D, CBLB, CCR4, COL2A1, COL6A2, CRHBP, DDIT3, DTX1, FASLG, GOLGA7, HFM1, ITGA2, LEPROT, LIF, MYCN, NDRG1, NDUFC2, NEXN, NRN1L, ORC4, PTPN22, QARS1, RPS15A, SCN5A, SHISA9, SIRAL1, SIRT3, SLC2A5, STXBP4, TAF10, TCF7L2, TNFSF18, TP53, TXNDC8, WT1

Column: NIHMS1554664-supplement-Sup_DataSet_5.xlsx-GO_ALS-Unnamed_114
Caption: top of the list by performing an incremental enrichment analysis (Methods, see Supplementary Data 4–**5**)  Supplementary Data 5 Gene ontologies of brain disorder risk genes based on cMAGMA
Genes (41): ADAMTS10, CAMSAP2, CAPN10, CD53, CDKN2A, CHRNA10, CNTN2, CRH, EEF1D, EMX1, FBLL1, ITGB3, ITGB3BP, LRP4, LRRC15, LUM, LYPD2, NCBP2, NEK2, NIPBL, NR4A3, PFKM, POP7, PRKCB, RACGAP1, RACK1, RFWD3, RNF180, RNF41, RYK, SCN10A, SIDT2, SMAD2, SMARCAD1, SOCS1, SYCP1, TAF12, TAOK3, TIMM10, VPS16, XIRP2

Column: NIHMS1554664-supplement-Sup_DataSet_5.xlsx-GO_ALS-Unnamed_115
Caption: top of the list by performing an incremental enrichment analysis (Methods, see Supplementary Data 4–**5**)  Supplementary Data 5 Gene ontologies of brain disorder risk genes based on cMAGMA
Genes (40): A1CF, ACVRL1, ADAM2, ADAT2, ADRA2A, ANP32E, ANXA2, AP4M1, BCL11A, CDC20B, CHP1, CITED2, CLP1, CRADD, CREB1, CTSS, DCTN1, DNAJC27, DTX1, EPO, ERCC3, FCGR2A, FLRT2, GDF9, HBA1, LMOD1, MALT1, NLRP12, NMT1, NSL1, PAK1, PID1, PRR5L, RTTN, RYR1, SERPINE2, SMAD3, SVIP, TINAGL1, TNFSF11

Column: NIHMS1554664-supplement-Sup_DataSet_5.xlsx-GO_ALS-Unnamed_116
Caption: top of the list by performing an incremental enrichment analysis (Methods, see Supplementary Data 4–**5**)  Supplementary Data 5 Gene ontologies of brain disorder risk genes based on cMAGMA
Genes (39): AK5, ARPC2, BAG5, BBS4, CASP4, CCL25, CCT5, CDK1, CDK4, CENPC, CENPF, CLU, CNEP1R1, DEGS1, DHX57, DPT, EPHA7, GALNT11, GJA1, GOLPH3L, GPX3, HMGA2, KIF15, LRRK2, MMP17, NKX2-1, NKX3-1, PPP1R13L, PRKG1, RNF103-CHMP3, RPS15, RTP4, SLC24A5, SOX17, SPACA1, TNN, TRIB1, TRMT112, YRDC

Column: NIHMS1554664-supplement-Sup_DataSet_5.xlsx-GO_ALS-Unnamed_117
Caption: top of the list by performing an incremental enrichment analysis (Methods, see Supplementary Data 4–**5**)  Supplementary Data 5 Gene ontologies of brain disorder risk genes based on cMAGMA
Genes (40): ADARB1, ARF6, ATP5MC3, CACNA1H, COPS5, DAND5, EGFR, ENPP1, ERAP1, FBXO4, FCER2, FHIT, FTO, G3BP1, GDF11, HDGF, HELQ, LATS2, MOB1B, NR2F2, OSGIN2, PCDHGA3, PKIB, PTPRN2, RAET1G, RAF1, RPA2, RPL35, SGIP1, SPTA1, SRSF1, SRSF7, SYT2, TNFRSF8, TRIAP1, TRIM44, TRIM68, TRMT10C, WEE2, ZNF580

Column: NIHMS1554664-supplement-Sup_DataSet_5.xlsx-GO_ALS-Unnamed_118
Caption: top of the list by performing an incremental enrichment analysis (Methods, see Supplementary Data 4–**5**)  Supplementary Data 5 Gene ontologies of brain disorder risk genes based on cMAGMA
Genes (40): ABLIM2, AK9, BAG3, BIN1, CARM1, CCT6A, CDK5, CERS1, CHI3L1, CHMP4A, CTNNB1, CTU2, DYNC1LI1, E2F7, ERAP2, GPC2, GREM2, HMCN1, MICAL1, NRG3, NUDT16, PARK7, PLIN3, PLK1, PLRG1, PODN, RAB3GAP2, RAD54L2, RNF2, RPS6, RYR2, SCN8A, SEMA4F, SHPRH, SLITRK3, STAG1, SVIP, THRB, TIAM1, UBXN2B

Column: NIHMS1554664-supplement-Sup_DataSet_5.xlsx-GO_ALS-Unnamed_119
Caption: top of the list by performing an incremental enrichment analysis (Methods, see Supplementary Data 4–**5**)  Supplementary Data 5 Gene ontologies of brain disorder risk genes based on cMAGMA
Genes (39): ADK, APRT, BCL2, CAT, CDCA5, CHMP4A, DAB2IP, DALRD3, DCLRE1B, DCSTAMP, DHFR, DSTYK, ECM1, EFNA4, FYRD1, GHRL, GOLGA2, ICAM4, KIF13A, MDM2, MDM4, METTL6, NEK6, NIBAN1, NKX2-5, OPRD1, PIK3CA, PLA1A, POMK, POU4F2, RAB8B, RORC, SH3BP5L, SHROOM1, SLC28A3, STAT3, STOM, TAF10, WRN

Column: NIHMS1554664-supplement-Sup_DataSet_5.xlsx-GO_ALS-Unnamed_120
Caption: top of the list by performing an incremental enrichment analysis (Methods, see Supplementary Data 4–**5**)  Supplementary Data 5 Gene ontologies of brain disorder risk genes based on cMAGMA
Genes (38): ADAMTSL4, B2M, CCK, CCNE2, CHMP1B, CPEB1, CXCR4, DDX21, DNMT3A, FABP4, FBP1, HKDC1, ICAM5, ITM2C, KCNB1, KLF4, LY6L, MESP1, MICALL2, NCAPG2, NOD2, NR3C2, NSUN3, PTEN, PTPN22, QTRT1, SAXO1, SDCBP, SLC9A8, SNCA, SRSF4, TBX1, TCF7L2, TLR4, TMIGD3, UGT1A1, VPS4B, WNT9A

Column: NIHMS1554664-supplement-Sup_DataSet_5.xlsx-GO_ALS-Unnamed_121
Caption: top of the list by performing an incremental enrichment analysis (Methods, see Supplementary Data 4–**5**)  Supplementary Data 5 Gene ontologies of brain disorder risk genes based on cMAGMA
Genes (36): ACSL1, AIDA, AP1G1, APBB1, APOA2, ASXL1, BPIFA1, CADM4, CCT8, CFL2, DAB2IP, EDNRB, FARSA, GSTA1, HELLS, HK1, IL33, IQGAP2, LNPK, LYN, MCM7, MCPH1, MTBP, NEK9, NEUROG3, NOTCH2, NSUN6, NXN, PAK1, PLCG1, POMZP3, RPLP1, SFN, SHTN1, SMAD3, SMG7

Column: NIHMS1554664-supplement-Sup_DataSet_5.xlsx-GO_ALS-Unnamed_122
Caption: top of the list by performing an incremental enrichment analysis (Methods, see Supplementary Data 4–**5**)  Supplementary Data 5 Gene ontologies of brain disorder risk genes based on cMAGMA
Genes (34): ATL2, C5AR2, CDK5R1, CDK5RAP2, COX6A2, CSGALNACT1, DCC, DCTN5, GINS4, GIP, GREM1, HBB, HSD17B12, IFT140, KANSL1, MYC, NAV2, OTUB1, PAM, PCSK9, PINK1, PPID, PSTK, PTGIS, PTH, RPS24, RREB1, SLC34A3, SLFN11, SRSF11, SYNPO2L, TLR2, VEGFC, ZC3HAV1

Column: NIHMS1554664-supplement-Sup_DataSet_5.xlsx-GO_ALS-Unnamed_123
Caption: top of the list by performing an incremental enrichment analysis (Methods, see Supplementary Data 4–**5**)  Supplementary Data 5 Gene ontologies of brain disorder risk genes based on cMAGMA
Genes (33): APOA2, CCT5, CDKN2A, CENPX, CTDSP2, DAB2, DDX19A, DLL1, DNER, EMILIN1, IPO13, JMJD1C, KIAA0319, LRP5, MMP3, MYO5B, NFIB, NRN1, NUP43, ONECUT1, PDGFRA, PDIA3, PEX5, PINK1, SEC16B, SLC30A5, SMAD3, SOCS4, STK39, TSEN54, WNT1, YKT6, ZNF365

Column: NIHMS1554664-supplement-Sup_DataSet_5.xlsx-GO_ALS-Unnamed_124
Caption: top of the list by performing an incremental enrichment analysis (Methods, see Supplementary Data 4–**5**)  Supplementary Data 5 Gene ontologies of brain disorder risk genes based on cMAGMA
Genes (32): ANK3, ASIC3, CCAR2, CEBPB, CENPL, CER1, CHD3, CPSF3, DOK3, DOK4, DUSP5, EEF2, EIF4H, FREM2, HAVCR2, HMGA2, IL1B, NAB1, NDUFS2, NOD2, NPM1, NR4A2, PHB1, PRKAA2, RELN, RIPPLY2, SFN, SNX19, SRP14, TTPA, TYW2, UBB

Column: NIHMS1554664-supplement-Sup_DataSet_5.xlsx-GO_ALS-Unnamed_125
Caption: top of the list by performing an incremental enrichment analysis (Methods, see Supplementary Data 4–**5**)  Supplementary Data 5 Gene ontologies of brain disorder risk genes based on cMAGMA
Genes (33): ADAM8, ADAMTS12, ADPGK, BRF1, CD36, CHD7, CRYAA, ECM2, FGF5, FOXA2, FXYD7, GAS6, GLE1, MOBP, NCAPD3, NEUROD1, PLXNB2, PPARGC1B, RARG, RGS3, RILP, RNF139, RPS2, SERP1, SERTAD3, SLC25A25, SORL1, SOX18, SP3, STOM, TCIM, TEX14, VASP

Column: NIHMS1554664-supplement-Sup_DataSet_5.xlsx-GO_ALS-Unnamed_126
Caption: top of the list by performing an incremental enrichment analysis (Methods, see Supplementary Data 4–**5**)  Supplementary Data 5 Gene ontologies of brain disorder risk genes based on cMAGMA
Genes (33): ARL1, ASCL1, CENPU, CPAP, DAZAP2, DST, DUSP6, EPHA7, FXYD6-FXYD2, GFRA4, GNG4, HK2, KAT5, KIF18A, LSM10, LSS, MRTFA, NKX2-2, NODAL, NOTCH1, NOTO, NPC1, NUP43, PDLIM1, PRKCE, PTK2, PTPRJ, RAB4A, RELA, SIX3, SLFN11, TARS3, VSNL1

Column: NIHMS1554664-supplement-Sup_DataSet_5.xlsx-GO_ALS-Unnamed_127
Caption: top of the list by performing an incremental enrichment analysis (Methods, see Supplementary Data 4–**5**)  Supplementary Data 5 Gene ontologies of brain disorder risk genes based on cMAGMA
Genes (33): ADAT2, AGT, ASIC5, BAG3, CDKN2AIP, CHD2, CLU, CXCL12, EFNA5, ENY2, HHEX, LAMTOR1, LBX1, LEFTY1, LRFN3, LRIG2, MYRIP, NDUFV3, NTRK3, PDS5A, PTEN, RAB3B, RBCK1, SERPINH1, SPARCL1, SST, STAT5B, TARBP2, TGFBR2, TP53, UBE2E2, UCP2, VPS11

Column: NIHMS1554664-supplement-Sup_DataSet_5.xlsx-GO_ALS-Unnamed_128
Caption: top of the list by performing an incremental enrichment analysis (Methods, see Supplementary Data 4–**5**)  Supplementary Data 5 Gene ontologies of brain disorder risk genes based on cMAGMA
Genes (33): ADCYAP1, ADGRG1, CCL19, CENPH, CNOT10, CRY2, CTBP2, DNAAF4, DSPP, DVL3, FLRT1, FXYD1, GHRL, GPR55, HK3, HMGA2, ID1, LMOD2, LRIF1, LRRC19, MS4A3, NKX6-1, NPR1, PFKM, PFN1, PMAIP1, RB1, RPS7, TARDBP, TDRD12, TYMS, YRDC, ZNF365
